Gene lists read by software from the paper's tables and supplementary files (Rummagene). Names were converted to human gene symbols, whatever the organism studied; row order is not kept.

Genes (2120): IFNG, ZEB1, ARHGEF11, FGF7, CD3D, GNG7, RARB, PRKAR1B, GLI2, ITGA2B, TRPV4, TUBG2, ATP6V1C1, PRKAA2, COL4A3, PPP2R1A, HK3, MYL9, ARRB1, TYK2, IL1R1, AGER, RASGRP4, NFATC4, PRKCZ, LAMC2, PPP1R12B, ITGA8, FLNA, SEC13, WNT8A, H4C3, ASPSCR1, IL6ST, CPEB2, TSLP, PPP2R3A, EIF3H, ACVR1B, MAPKAPK2, CPEB4, CCR4, ENAH, DOCK1, ANAPC1, H4C9, COL7A1, SCNN1G, CTSF, NDUFV3, CUL1, CRTC2, SIRT1, TXNRD2, RAPGEF3, HSPA6, ITGB7, ATP6V1C2, TBPL1, STAT2, KLF2, ITGAL, DFFB, LPIN3, PRDX1, CCL2, PLA2G4F, CAMK2A, PDGFD, FZD9, BMP4, H2BC9, ATP1B4, HES3, CAMK2B, CDC37, PFN4, PTPN6, VAV3, CAMK2G, FGA, IL22RA1, CCR3, RAC3, PTGER1, GP6, EHMT2, COL1A1, MLST8, LPAR4, ADCY9, SLC8A2, MKNK2, KIF7, CDK6, RRM2B, PIM1, CRB3, DAXX, ATP6V0C, ACTG1, VWF, KIT, IL20RB, FZD10, GNG5, CASP3, KRIT1, MRAS, C3, GSK3A, IRAK4, PLCD3, SLC7A9, DLL4, NOS3, PFKM, MME, IFNLR1, COX8C, CRK, IL12RB1, SPDYE2, KIR2DL1, CASP10, RLN3, BUB3, GSN, INHBE, IL5RA, OTX1, TRPV2, RRAS2, SELE, IL23A, NR4A3, SNAP23, LAMB4, CTSK, FXYD4, EFNA2, CCNA1, AXIN1, SERPINB13, RXFP4, GSTT2, SCNN1A, PLA2G4B, NR4A1, PGF, RXRB, HLA-F, ANAPC10, ITGA3, PRKDC, INPP5J, CXCR4, FGF21, PIK3R6, NCOA3, NDUFA8, HES1, NDUFC2, CTNNB1, PPP2R5D, BMPR2, PPP2R2B, EHMT1, SHH, FLI1, H2BC4, BNIP3, MAX, FBXO32, IFNL2, NDUFA11, INSL3, SLC1A5, TGFBR2, ELK1, PPARG, ARAF, E2F3, PTGS1, SCIN, GRIN1, RELA, EGLN3, NDUFA7, RAF1, OAS3, ADCY7, SMO, CTNNA3, SESN1, EDN1, HSPA2, ITGB6, SDC2, PARD6G, SMAD1, PGR, MLLT3, SORBS1, ORC1, TUBA1A, KITLG, IGH, ATG13, PXN, CD1C, SMARCA2, SFN, TPM3, PPP2R5E, RAC2, PAX3, PPP1CA, EYA1, PLD1, GNB4, SOCS5, PGK1, SHC2, PPP3R1, MAP3K7, SMARCC2, SMARCD1, RAD21, COL6A6, PTCH2, SCD5, CD1B, SMAD5, CLPB, H2BC7, HNRNPK, CPEB1, PPP2R5C, BAX, PLCD4, PPARGC1B, MT-CO3, MYLK2, PRKCD, EREG, TRAF3, DDX5, SRC, HEYL, UQCRC1, CDKN1C, SMARCAD1, IL17D, SERPINE1, CNTFR, ORC3, HHIP, WEE2, NDUFA5, CTBP2, PGA5, EIF4B, FASN, IFNA5, MAML1, ORC5, TGFB2, ARNT2, LAMA2, PCGF2, CELA2A, LDHC, UBR4, TRPV1, SCNN1B, GP1BA, DIABLO, ADORA2B, CPB2, PAK2, EP300, RHEB, GRB2, S1PR4, FZD4, NTRK1, HKDC1, FGF17, FOXO6, KIR2DL2, ATP6V1G1, POU5F1, FOXO1, SIPA1, MAML3, CPA3, CASTOR2, SLC25A6, UQCRB, SREBF1, HEY2, VCAM1, MFNG, H2BC12L, IL11RA, EI24, STAT5A, IGF2, THBS1, HIPK3, CREBBP, DDB1, TBC1D1, AIFM1, PAX8, STAG1, VEGFA, H3-5, HMGCR, YWHAE, ASIC1, CREB3, LEFTY2, C8A, TSC1, CTRL, H2BC6, GCK, COL9A1, PRKAG2, H3C10, CD14, ADAR, HCLS1, FBP1, ALOX12, TLR7, CHAD, FYB1, NFATC1, FZD5, H2BC12, PATJ, PBRM1, TNF, PDHA1, CCNT2, ACTN4, BMPR1B, COL3A1, HSPA1A, ZMAT3, CSN2, CD1A, ICAM1, HES5, CRLF2, SIPA1L3, INHBC, VCL, IRS4, PDGFC, MCM4, MCM6, SERPINB5, LIN54, NTF3, CRKL, COX7A2, COL11A2, COL6A1, TF, FLNB, PARD6A, CACNA1D, IL1B, RAB8A, GSTT1, HOMER2, AKT1S1, HMGA2, CTBP1, VASP, CTSW, ORC2, CBLB, PPP1R3B, RAP1A, CASP2, F3, MITF, RAD1, AGAP2, MYL12B, ADRA1A, PDGFRB, NSD2, ACACB, DIAPH1, PTPN13, CSNK1E, IL22, ADCY5, SMAD2, C8B, CDC42, IL20RA, KCNQ1, CAMK4, DLL3, CD36, FXYD2, CFLAR, WNT3, IL3, RASSF5, TGFA, SMARCC1, DUSP9, ITGB4, CDC23, FGF16, COL4A1, GAB2, THEM4, CNTF, GRIN2B, MLXIPL, CD44, IFNGR1, MED1, SP1, PPP1R3A, PML, CDC25B, CREB1, NDUFS3, CD3E, NDUFB5, GTF2A1L, MYL12A, WNT2B, LEFTY1, H2BW1, SKIL, ARHGEF6, NGFR, IL2RA, IL21R, LTBR, PCK1, HDAC10, NGF, COXFA4, PLK4, F2RL1, MDM4, PCGF6, HOXA10, FLT4, IFNL1, TP53AIP1, GSTA5, KEAP1, ITGB2, IRF3, PRKD3, ERBB4, EPOR, HK2, DEFA3, SPTAN1, NFKBIZ, SIPA1L2, PPM1D, CDC7, RDX, PPP2R5B, H2BC8, TTI1, FGF10, ARHGAP5, TNFRSF10A, COL24A1, PRKAG1, CLIP1, LFNG, PPP1CC, FGF9, ATF2, PLAUR, CPT1B, PIK3R3, NDUFA3, CAV1, LAMTOR4, CCNG1, PTTG2, SLC3A1, MYLK3, CDC14B, IFNE, RASGRP1, MT-CO1, SMC3, ITGB5, SMC1B, PARP1, IFNK, PPP3CB, YWHAG, RAB11B, NHERF1, LAMC3, MLXIP, IL6, GNAI2, LIN52, HIF1A, IL13RA2, ITGA10, ETS1, SERPINB6, TLN1, IL3RA, PGK2, PHKB, SOCS1, STAT4, ELK4, MLLT1, MYL7, SRD5A2, DVL1, MUC2, RASGRP3, IFNA10, FZD7, RAPGEF1, FGF22, CTSL, RXFP1, SMAD3, AREG, GP5, HTRA2, ANAPC2, H3-4, ANGPT4, MSH3, ATF1, COL4A2, VDAC1, NTF4, MECOM, FBP2, ENO4, TFAP4, CTSC, PHKA1, NDUFS4, NOS2, SLC16A10, IFNA6, JAK2, NDUFS5, ITPR2, MYLK, SRF, IL2RG, GFPT2, ANK1, PTGER4, TNFRSF10B, FOXA2, RBX1, CDKN1B, WNT9B, GSTA3, SGK3, FGB, FZD6, ARHGEF1, LHX5, KDR, DPP4, PHLPP2, ACTL6B, CASP12, PYGL, GSTP1, LAMTOR1, CTNNA2, DDB2, GH1, YWHAQ, SLC38A9, HTR2A, SOCS7, MTCP1, ADIPOR2, CD40, CD46, F2R, EDNRB, TFDP2, COX6B2, PLA2G6, MAP3K11, RAB5A, LDB1, SMARCD2, COL1A2, COX7A2L, ATP6V0B, JAK3, COL18A1, ARHGEF12, CREB3L1, MYL2, IL10, COL6A3, UQCR10, H2BC3, BMPR1A, HRH1, ABCB11, FLNC, WEE1, H2BC10, ONECUT1, CYP4A11, COL15A1, ZFP36L2, HDAC7, IL7R, TNFRSF1A, PIK3CA, COX6B1, PLCB2, PRKG1, BBC3, HTR2C, TBP, CLEC4M, PTGS2, NDUFB9, CPEB3, H3C12, RASA2, HSPA8, CYP2D6, NFKBIA, PTCH1, ATM, MYC, RPS6KB2, ANAPC5, ARID2, ATP6V1E2, RET, GTF2E2, PGA3, PPP2R2D, TFDP1, PAX5, TCIRG1, CSF1, F2, SPINT1, PLCE1, KIR2DL5A, COL28A1, EGFR, GTF2H2C, MAP2K1, LDHA, IRF9, RIF1, SIAH1, MPO, PIAS4, CCNB1, POLK, FZD2, MAPK14, KLK3, CSF2RA, KAT6A, BIK, CAPN1, PPP2CB, REST, GTF2H1, TSC2, NCOA1, ACTN1, SUPT3H, MCM5, RIGI, ADCY8, NFE2L2, PHF10, NQO1, MDM2, G6PC2, PPP1CB, H2BC11, PLCD1, RPS6KA3, WNT8B, CSF2, ACVR1C, CDKN2A, CAV3, SKP2, ITGB8, RRAGA, PRKAA1, SLC25A5, PTPRF, RAP1B, GAS6, EVL, PDGFRA, PRKCA, GADD45A, CXCL2, CXCL3, HSP90AA1, TRIB3, NLK, DDIT3, NDUFB8, NFKB2, XBP1, TRIP10, GLI1, HLA-C, SOCS3, PTGIR, CDC25C, NEUROG1, NDUFC2-KCTD14, IFNA4, NDUFB11, ACE2, IFNL3, PRKCE, DLG2, ACTB, ZYX, PFKP, GNB1, NRG2, GADD45B, VAV2, GNA13, BMI1, NPRL3, HEY1, TNR, RGS14, ADCY6, HOMER3, MYCN, ATP6V1B1, ALK, VAMP8, CAMK2D, DRD2, PPP3CC, GNG13, PLK3, CAT, PRR5, RAC1, LAMA4, PKN1, COL5A3, ITGA1, HK1, ENO1, CDK9, CDC45, ITGA7, STRADB, HSPG2, GTF2B, LHCGR, SETD7, GAPDH, ORC4, HSPA1L, NOTCH2, RHOQ, NDUFS7, SDHB, MYL5, COL5A2, VEGFD, LIFR, TP53, PRCC, SKAP1, ANK2, HPN, CHD4, FGF19, LIN37, MAPK13, ERG, FGF1, HES7, HES4, PLA2G4E, RALBP1, SPDYE6, PKN2, CSF2RB, RNF152, SLC2A2, BCL2L1, GPC3, FHIT, ORAI1, CTSG, FHL1, ACTL6A, NOTCH1, ZFHX3, BCR, VDAC2, ETV1, TUBA3C, GFAP, SLC7A5, CFTR, PCGF3, COX7A1, TGFB1, EGR3, MMP1, KCNK5, LDHAL6B, ARG2, SERPINB4, SSX2B, MRPS18B, ABCB1, MAPK11, PDK1, IFNA17, CTSV, PFKFB2, CTSZ, MAD1L1, ARID1B, WNT5A, BCL2A1, TFE3, PRKAG3, LHB, CYP2J2, RALGDS, PIP5K1C, ID1, NOX1, NF1, IL10RA, PMAIP1, TFG, KDM6A, FASLG, GNAL, ITGB3, CDK14, SLC25A4, TNXB, BRCA2, FH, TNFAIP3, TBXA2R, MAGI2, FCGR2B, SND1, STK4, GNG4, TBC1D4, WNT7A, EFNA1, COL4A5, BCAR1, CSF3, LPAR3, CELA3B, ESPL1, P2RY12, KAT2B, PFKFB3, IL13RA1, RAPGEF4, COL10A1, ADCY2, NUDT16L1, SMC1A, RAB7B, NHERF2, PCK2, IFNB1, MAF, CXCL1, ID2, INPPL1, GHR, FBXO25, WNT10A, SMARCD3, BTK, PIDD1, SMARCB1, ENO2, COL21A1, WNT1, AR, STRADA, ATP1A2, HESX1, PRKAB1, IL9R, TLR4, COL27A1, IL6R, H2BC26, CTSS, ETV6, CELA2B, FPR1, FRAT2, SHC4, EXOC7, SLC1A1, STK11, EIF2AK3, PCGF1, NPPA, COX7C, SCRIB, MMP3, MRE11, BDNF, RB1, SIVA1, CSF1R, WNT7B, SDC4, APAF1, ATP6V1F, CKS2, GSK3B, DAB2IP, MAP2K6, PLD2, GSTT2B, CCNT1, FNIP2, DCN, HPSE2, ISL1, MAPKAP1, HDAC5, PPP1R12A, ABL1, ARID1A, TUBA4A, PPP2CA, YWHAZ, ITGA11, EGLN1, IHH, CDK1, HOMER1, NDUFAB1, IL19, UQCRH, VEGFC, RAPGEF6, RUNX1T1, ADORA2A, MKNK1, CYCS, P2RX1, INS, PLCG2, MEIS1, NDUFB3, MAPK12, INSRR, SLC3A2, ARNT, GYS2, HAND1, JMJD1C, TCF3, EEF2K, FGFR2, H4C13, PARVA, CD86, COX5A, SPDYE5, BAK1, ACVR2B, GNG2, NDUFB7, CAV2, G6PC3, TXNRD1, GNA12, SERPINB10, PRKAR2B, COL13A1, GTF2H2C_2, STEAP3, TRAF4, PPP1R3D, KIR2DL3, PPP1R12C, H3C1, GNAI1, CDX2, GNGT1, GADD45G, ZBTB17, TUBA8, TRAF1, NOTCH4, PARP3, TMPRSS2, SCD, SLC36A4, CEBPB, H3C14, LAMB3, ATP6V1D, BMP2K, ATP6V1A, HOXD1, IL5, GNGT2, CCR5, RAD9B, ETV5, LYL1, CDKN2D, NDUFA10, AKT3, PIK3CB, PRCP, CCNB2, PPP2R3C, H4C8, GRB10, CD209, SQSTM1, UQCRHL, PIM2, H2BC18, RICTOR, PTGER2, ARG1, TCF7L2, RBL1, AKT2, SLC38A2, NFKBIB, CHEK2, CYP4A22, KAT2A, CDC27, MMP13, BAD, NDUFC1, GNB5, SPDYA, PPP2R1B, GNAO1, IFNA13, SLC36A3, IL4, DDIT4, RANBP1, CHRM1, GSTM1, ALDOB, ELF5, AFDN, GNAI3, STAT6, H3-3A, PLK2, ARHGAP35, HSP90B1, GTF2H4, CDKN2B, CRYAB, SPDYE3, HIPK2, SLC9A1, IL12A, PPP1R3C, CASP9, IFNGR2, ATP1A1, CTSH, PAK6, RASGRF1, TRAF3IP2, SLC7A7, GFPT1, PAK1, KL, MEF2C, TH, PFKFB4, CTSD, SMAD4, USP7, HSPB1, RHOA, OAS1, STAT1, CALML6, ACACA, DLX5, OGT, ANAPC4, TLR2, MCM2, COP1, RXRG, MYL11, TNC, COX6C, CALML3, IRS1, PIK3CD, ADGRB1, HLA-G, ITPR1, UBE3A, SMARCA4, SIX4, PAX6, PFKL, FRS2, DAPK1, WNT16, UQCR11, GABARAP, CPA1, ARAP3, KIF22, NOS1, PPARGC1A, RFNG, KMT2A, CSNK2B, VAV1, PFKFB1, DVL3, MX1, RPS6KA6, KNG1, PYGB, CUL2, FGG, F2RL3, RAB14, COX7B, PLA2G4A, PAX7, GNA15, ZBTB16, CASP8, FBXW11, CAPN2, TCF7, BCL2L11, HNF4A, NR1H2, MLH1, RPS6KB1, GRIN2A, IBSP, AXL, CELA3A, RUNX2, PIK3R5, H3-3B, RBL2, H3C13, ATP1A4, ATP1A3, PTPA, CASTOR1, ESR2, PPP1R3F, DAPK3, TCL1B, C9, ULK1, DVL2, TSPAN7, MAP3K14, LLGL1, SLC2A1, SLC25A31, H4C2, SERPINB3, LPAR5, IFNA21, ERBB2, COL12A1, NEDD4L, MAPK9, SS18, JARID2, CSNK1A1L, HOXD10, XIAP, CCNA2, SDC1, DFFA, HOXA11, LAMB1, STAT5B, CSNK2A2, LMNB1, CDC25A, ASIC3, FCGR2A, PRKCB, GSTA2, PRSS2, TERT, DCC, STIM1, INHBB, CTNNA1, SPDYE11, NDUFV2, CDC6, BID, RASGRP2, IFNA14, ASIC2, CHUK, ATG101, EML4, FOXM1, CSH2, IL15RA, ITGA2, GSTO1, SUFU, OSM, RAB5B, IL12B, FLT3, MAGI3, CDH17, ATP1B2, CDK7, GAB1, COX6A1, CNR1, PFN1, NANOGP8, ITGB1, POLB, TGFB3, BUB1B-PAK6, MAGI1, MAPK1, FADD, TBX3, NDUFS6, NPRL2, EPAS1, H2BC17, HPSE, GSTM2, PKN3, CISH, MSH6, EPHA2, ELAVL1, NDUFA9, PARD6B, IL21, NDUFB10, CYP2D7, LIF, BDKRB2, PKLR, BAIAP3, GSTM5, CTRB1, PDGFB, BCL2, RAB9A, PPP1R3E, NCOA4, SDHA, SHISA5, EGR1, IGF1, STK10, IKBKB, FNIP1, CPT1C, MYF5, REL, IFNA2, ALDOC, RAB9B, CSNK1A1, TLX1, ATP6V0E2, SSX2, CDH1, SH2B2, ELN, GORAB, SHC3, EWSR1, MGST3, SNW1, ACVR2A, H2BC13, H3C6, BMP2, IL20, KRAS, WNT2, EPO, MAP2K3, KLF4, CREB3L4, MEN1, HSP90AB1, MAPK3, CEBPA, H4C11, WT1, PRLR, NFATC3, TBK1, IRS2, LDHAL6A, RAG1, BCAP31, MMP9, RAP1GAP, ADCY4, VTN, DBF4, CTRB2, JUP, PPP2R2A, LAT, ASIC4, THBS3, LAMB2, MCU, TP53I3, NBN, TUBA1B, PBX3, SLC27A4, GNAS, CXCL12, SESN2, H4C5, CBL, PHKG2, NDUFV1, MAP3K5, NOTCH3, CPB1, RPS6KA5, LEF1, AGT, SESN3, FCER1G, PLAU, ELANE, TFRC, ATP1B3, TUBAL3, TLX3, LMO2, TLR3, SLC45A3, SIPA1L1, ATP6V0D2, RAPGEF2, COX5B, RRAGD, EFNA5, TICAM1, TIMP1, HDAC6, ZIC3, DOT1L, ATF6B, OSMR, SMARCE1, BUB1, YWHAB, CHRM2, SDHD, RAD51, PRL, GPER1, SLC27A5, SLC6A19, TPR, GNG11, THPO, ETV7, CDKN1A, PFN3, KCNN4, PIK3R2, CCNE2, ITGA5, PARP4, SPDYE16, TELO2, IL9, PLCB1, ESX1, CDC26, SOX2, ISG15, RALA, ID3, TUBG1, COL9A3, WNT3A, IL4R, IKBKG, ATP6V1E1, GZMB, CALM1, ANAPC11, PRKG2, LRP5, KCNJ1, IL7, MTOR, XPNPEP2, ARRB2, APBB1IP, ATP6V1G2, GNG8, GH2, PAK4, H3C2, SSX1, SLC8A3, TUBA1C, PHLPP1, ADCY3, ANAPC7, EZR, ACVR1, GNAQ, H2BK1, MLX, H2BC5, FN1, PTPN1, LRP6, BIRC3, H3C11, SLAMF1, FLT3LG, CDK4, TRPM7, FLOT2, LYN, COL17A1, ID4, DEPDC5, E2F1, MT-CO2, MEP1A, SEH1L, GNG12, CCNH, ERN1, PFN2, LMNB2, COL9A2, KCNJ13, PKM, LLGL2, RPS6KA1, KCNE3, INSL5, FGF2, LMNA, ITGAV, TWIST1, ATP6V1H, E2F5, HIPK1, CCR8, SPP1, PLK1, NDUFA12, IL11, DAPK2, CTNND1, SERPINB9, SPDYE2B, H4C4, ENO3, CCND2, TAF15, CALM3, SDHC, BUB1B, MAVS, COMP, AOX1, NRAS, COX4I1, MCM3, PTCRA, NDUFS1, IFNA16, FGF20, FUT8, CD3G, AIFM2, SPI1, RRM2, RPS6KA2, SLC27A6, PER2, IL2RB, RBBP4, GUCY1A1, MCM7, VAC14, APPL1, RPS6, ACTA2, COX6A2, CYP17A1, FGFR1, CDC16, TIMP3, HLA-E, WNT9A, IL10RB, IL22RA2, TCF7L1, ADIPOQ, COX4I2, NFX1, IL13, KLF3, CD63, HLA-B, MAP2K7, AKT1, EIF4EBP2, P2RY1, TXNRD3, SETDB1, MSH2, TRAF6, APC2, ATP6AP1, NDUFA2, SOD2, NR1H3, MAP2K4, STAT3, SOD1, MOS, TCL1A, CREB3L3, PRSS1, PYGM, S1PR1, LCP2, H2BC1, EIF4EBP1, TUBA3E, FGFR3, HHEX, RALB, PERP, HDAC9, PIAS1, PTPN2, EFNA4, GUCY1B1, BRAF, ESR1, CD19, LPIN1, H4C15, HRK, DUSP6, JAG1, CTTN, MYD88, GNA14, HBEGF, MYBL2, H2BC21, GSTA1, PRF1, DEPTOR, PROM1, TRPM8, SLC15A1, GABARAPL1, RAB10, FLT1, GYS1, GSTA4, EFNA3, GSTM3, ASIC5, TIAM1, HOXA9, PIK3CG, CDC14A, CCNB3, CDK2, PDHB, ELOB, FZD8, HOXA1, IL1RAP, GP9, ANGPT1, NODAL, IL27RA, GSTM4, COL11A1, DLL1, PTPN11, COL6A5, CDKN2C, IFNA7, RAD9A, CD1E, EIF4E1B, GLI3, NR3C2, WNT4, SPDYE4, ITCH, PRKCH, IL1R2, C8G, BRD7, WNT5B, STAM2, TPTEP2-CSNK1E, COX8A, LAMA1, BCL11B, E2F4, RLN1, PRKCI, CYP2E1, MPL, HDAC1, YWHAH, RAD50, BIRC7, KIR2DL4, IKBKE, DPF3, LPAR1, H2BC14, EIF4E2, HTR2B, TRAF5, EIF2AK4, RAPGEF5, IRF1, SOS1, MLYCD, APC, CSNK2A1, RXFP2, HDAC3, SGK1, P2RY2, THBD, BCL6, SPDYC, HLA-A, LAMA5, H3C7, GSTO2, E2F2, DNAJA3, FGF23, ELOC, JAK1, MYL10, ETV4, GATA4, NDUFB4, PPARD, SEPTIN4, MGST2, PCGF5, CALML5, SPDYE18, WNT10B, EIF2AK1, PTGER3, MAP2K2, ENDOG, MAD2L1, HMOX1, EIF2S1, RAB2A, CAB39, ANAPC13, HPGD, H4C1, LPAR6, COX7B2, THBS4, FUS, RLN2, HSD11B2, TBXAS1, HRAS, PPID, FOXO4, JUN, H4C12, HGF, COL2A1, CYBB, COMMD3-BMI1, PDE3B, LAMTOR2, CCND1, NDUFB1, PTK2, MT-CYB, FERMT3, MMP2, NTRK2, NDUFS8, PRKAB2, H2BC15, PIAS2, ATG5, PDCD4, PRMT1, GALT, CPA2, ANGPT2, ATP1B1, JAG2, GNG3, G6PC1, PRKCG, FARP2, SLC36A2, POU5F1B, CAMK1, LAMA3, PLCB4, PLCG1, TAB2, PRKAR1A, EGF, SLC27A1, MYB, NDUFB2, COL6A2, NUPR1, NCOR1, FGF5, FOS, HOXB1, MIOS, RRAGB, PRKD1, TEK, TLR9, RCHY1, GTF2A1, CEBPE, CGA, ERBB3, C8orf44-SGK3, CCNE1, CD28, FRAT1, OASL, UQCRQ, CREB3L2, MET, GNB3, HES2, TP73, WDR24, EDNRA, FGF8, TGFBR1, INSR, ULK2, CALML4, UQCRFS1, GNG10, ITGA4, IGFBP3, JMJD7-PLA2G4B, PIAS3, GP1BB, RPRM, IFNA1, IFIH1, HIPK4, HDAC11, MAPK8, RB1CC1, ADIPOR1, TTK, ZFP36L1, ALDOA, PBX1, MCL1, H4C14, EGR2, PKMYT1, PRKD2, ILK, IL12RB2, LIN9, SLC8A1, CAMK1G, FEV, MAML2, SLC9A3, PPARA, PRKACA, STAM, PPP3R2, SOS2, SMAD9, ATP6V0D1, TNFSF10, TNFRSF11A, DOCK4, WNT11, SPTA1, TNN, IL2, HDAC8, PLA2G4D, SLC27A3, SOCS4, PRKACG, CAMKK2, TRPV3, GUCY1A2, H3C3, MAPK10, PRKAR2A, GTF2E1, FGF3, MSN, ROCK1, CYC1, BRCA1, PLA2G4C, COXFA4L2, RAB7A, DROSHA, CASP6, PARP2, FOXG1, RXRA, IFNAR2, NFKB1, WNT6, EIF4E, SPDYE1, LAMTOR5, ADCY1, CPT1A, BTRC, TNFSF11, CSNK2A3, ATP6V0E1, ATP6V1G3, PRKCQ, RASSF1, GPC1, FGF18, H4C6, EEF2, CTSB, LPAR2, LIPE, ATF4, RIPK1, SLC2A4, GRIA3, CARM1, PPP2R5A, GABARAPL2, ITGA6, PHKG1, EGLN2, HDAC2, FYN, SLC7A8, ORC6, TBC1D7, RRAS, CSF3R, CTSO, PTTG1, SIN3A, MEP1B, HUS1, WDR59, FGFR4, FGF6, LAMC1, GNB2, PGA4, ESRRB, GNA11, VHL, REG4, ITGA9, MLF1, RBPJL, SHC1, TRAF2, H3C4, BIRC2, VEGFB, FZD1, IL1A, RARA, STAG2, LPIN2, FZD3, CKS1B, NDUFB6, TUBA3D, IGF1R, H2BW2, IFNW1, SYK, NOX4, PALS1, FLOT1, GTF2H2, H3C15, PIK3AP1, MGST1, CCND3, RACK1, ATP6V0A1, COL5A1, H3C8, RAG2, SLC36A1, ATG12, FLCN, DLG1, PHKA2, ATP6V0A2, OAS2, IQGAP1, CCNG2, OGA, GTF2A2, GRM1, PAK5, TRPA1, NANOG, CHEK1, SIX1, SP100, AFF1, CXCL8, CDC20, IRAK1, FOXO3, SKP1, TLN2, PAK3, UQCRC2, COL22A1, LAMTOR3, SOCS6, SLC27A2, PLCB3, SGK2, TBPL2, ROCK2, HSPB2, RAB5C, PLAT, GTSE1, RUNX1, PRKACB, MYLK4, FAS, PARVG, IRF7, SPDYE17, RBPJ, PDHA2, TWIST2, CALM2, H4C7, HDAC4, FZR1, DPF1, PARVB, INHBA, ATP6V0A4, FGF4, RRAGC, AXIN2, LUM, COL4A6, NDUFA1, CSH1, CAB39L, MAD2L2, NDUFA6, PSEN1, CASP7, ATR, ATP6V1B2, LDHB, CREB5, RELN, CAMK1D, NFATC2, ANK3, RXFP3, NDUFS2, COL4A4, INPP5A, PPP3CA, NKX3-1, HES6, NDUFA13, COL14A1, EIF2AK2, ITPR3, IFNA8, IL23R, AURKA, PIK3R1, LEPR, PDGFA, FCGR1A, IL24, BIRC5, PRSS3, INPP5K, PARD3, PPP2R2C, THBS2, PTEN, DLG3, BDKRB1, CTF1, DDX3X, PLEKHG5, SOCS2, PPP2R3B, TADA3, NRG1, PCNA, AGTR1, CD82, IFNAR1, VDAC3, IL15, LEP, CD1D, TRADD, HSPA1B, GTF2H3, PSMC1, ITGAM, PDPK1, CCDC6, RPTOR
Column: 12864_2021_8126_MOESM3_ESM.xlsx-CollectedGenesFromAllPath-6549GeneALLpathKEGG; 12864_2021_8126_MOESM3_ESM.xlsx-CollectedGenesFromAllPath-2127NoReapeatsGeneALLpathKEGG
Caption: proteins (more than 600) were excluded from the analysis; thus Metabolism (1250 KEGG proteins, 20**3**)  Additional file 3. KEGG pathway analyses of the BATLAS white marker-genes (21 genes). Excel working sheets (.xlsx) show the annotated proteins for the enriched pathways based on KEGG database

Genes (530): EDN1, NOTCH4, CXCL8, WNT2, GNG2, RAC2, ADCY9, GNAI2, NCOA1, HGF, IFNGR1, FZD6, GRB2, FGF7, GSTT2, IFNA8, IL6, EGLN2, RAD51, WNT11, EGFR, BMP4, FGF8, CDC42, HES5, JUN, ITGA3, GSTO2, ARHGEF12, STAT3, APC2, ARAF, ROCK2, F2, PLCB4, COL4A3, TGFB3, PIM2, GSTA1, IFNAR2, MAX, LPAR3, WNT9A, IFNA7, PRKCA, CASP7, CSF1R, CKS2, LAMA1, ELK1, COL4A2, IL23A, MAPK9, MET, CTNNB1, FGF10, IKBKG, BDKRB2, ADCY3, HRAS, CDK4, RASGRP1, GADD45A, TRAF5, MAP2K2, GSTM5, FGF6, ESR2, BCR, WNT7B, FGF23, CEBPA, PLCG1, NFE2L2, SMO, NFKBIA, GNG7, PTGER1, PLEKHG5, EPAS1, GSTO1, GNA11, CALML4, IFNA14, EGLN3, BAX, GNA13, IL12A, LAMB3, CALM1, IL12RB1, CALM3, CASP9, RAC1, PLCB2, TGFA, GNAQ, TRAF1, SPI1, FOXO1, BRAF, DDB2, GADD45G, DLL3, GSTM2, FRAT2, PLD1, CALML6, CUL1, ITGA2B, CTNNA2, FZD5, ADCY2, FZD7, PDGFRB, NOTCH1, MECOM, CXCR4, WNT16, TXNRD1, RASSF5, WNT7A, NFKB1, EGF, CALML3, PIK3R1, GNG8, CHUK, WNT3, PIM1, IL2, IL5RA, GNB2, IFNA17, COL4A6, EPOR, CDK6, PTGS2, MMP9, PDGFB, NCOA3, MGST1, TRAF3, GSTA2, RALBP1, GSTA5, PRKACG, WNT8B, WNT4, STAT5A, SMAD3, FGFR2, CCND3, MITF, DAPK3, DAPK1, MGST2, IL5, KRAS, MDM2, ADCY5, CTBP1, HDAC2, RPS6KB1, ADCY7, VEGFD, SHH, IFNA6, RXRB, ABL1, TGFB1, PRKCB, KITLG, JAG1, TGFB2, IL3RA, ZBTB17, PTGER2, HSP90B1, BIRC2, GNAI3, CCDC6, PML, CKS1B, SOS1, NFKB2, NTRK1, MLH1, CCNE1, RPS6KB2, CCNA2, IL13RA1, BIRC7, CDKN2A, CCNE2, AXIN1, LRP5, ITGA2, PTGER3, IL2RA, WNT8A, LAMC2, MGST3, NRAS, F2RL3, NQO1, MAP2K1, LPAR4, ELOB, RASGRP3, MAPK1, PTK2, FAS, MAPK8, GNB5, TERT, IL4R, ITGB1, IL7R, PTCH2, AKT3, MSH2, DAPK2, KIF7, GNGT1, ADCY8, COL4A5, CYCS, RALB, JAK3, APPL1, XIAP, BAD, WNT5A, CSF3R, RHOA, IL12RB2, TFG, KLK3, KIT, AKT1, EDNRA, FGF2, FLT3LG, MTOR, TCF7L1, SKP2, TXNRD2, GNG11, HEY2, CASP8, VHL, NKX3-1, JAK1, IL23R, APAF1, FGF5, NCOA4, IFNA4, GNB1, PDGFA, FZD2, LAMB1, FGF17, STAT6, STAT4, RALA, CSF2RB, IKBKB, FGFR3, AGT, ITGA6, LAMA3, EPO, PLD2, PTGER4, GNB3, CRK, KNG1, PIK3R3, FASLG, GSTA4, RARB, IL15, PIK3CB, BCL2L11, COL4A1, IFNA10, STAT5B, HIF1A, GNB4, DVL3, MSH3, DLL4, ADCY1, E2F2, IFNA5, CTBP2, BIRC3, TXNRD3, RPS6KA5, AR, GNG13, ELOC, PIK3R2, NOTCH3, RASSF1, FZD8, STAT2, RUNX1T1, FZD10, TRAF4, WNT3A, POLK, FZD9, IL4, PGF, CDH1, PRKACA, LAMA2, RB1, WNT5B, BBC3, FLT4, BIRC5, PRKACB, SP1, FZD4, HSP90AB1, FGF4, WNT10A, SMAD4, GSTA3, TCF7, IFNA21, FH, LPAR2, MAPK10, GSTP1, JUP, MMP2, SKP1, GNG12, PPARD, TCF7L2, IFNG, MAPK3, IGF2, ALK, NOS2, GNAI1, STAT1, IFNA13, FGF20, FZD3, BCL2, MMP1, RUNX1, ADCY6, RXRA, ERBB2, IL2RB, E2F3, CUL2, TPR, WNT9B, PLCG2, TGFBR1, LAMB4, HES1, CTNNA1, SUFU, FGF9, IGF1R, IGF1, CCND1, GNAS, FLT3, RAC3, GNG10, TRAF2, GSTM3, CCND2, F2R, LAMC1, EML4, CREBBP, GADD45B, IL12B, LRP6, GLI2, GNGT2, TRAF6, PIK3CA, GNA12, VEGFB, JAG2, IL6ST, ARHGEF1, PLCB1, TGFBR2, FGF19, CDK2, PMAIP1, IL7, FGF1, CAMK2D, IL13, STK4, CBL, AXIN2, CDKN1A, PLCB3, IL2RG, RASGRP2, GNG3, DVL1, ARNT, GSK3B, HDAC1, DVL2, CASP3, SLC2A1, VEGFC, GSTT2B, FGF21, LPAR5, GNG4, GSTM4, WNT6, FGF3, PDGFRA, GSTT1, EGLN1, CSF2RA, FGFR4, IFNA2, IFNGR2, ITGAV, TP53, ROCK1, MSH6, GSTM1, APC, BMP2, RAF1, RBX1, CTNNA3, ESR1, PTCH1, GLI1, IFNAR1, IL6R, HSP90AA1, TPM3, PTEN, RET, CALM2, VEGFA, WNT2B, FGF22, LEF1, LAMA4, SMAD2, PIK3CD, CAMK2A, ARNT2, LPAR1, LPAR6, CXCL12, IFNA1, RXRG, RARA, HEY1, NOTCH2, HMOX1, ETS1, BAK1, CAMK2B, JAK2, CCNA1, GNG5, HEYL, BID, PAX8, SOS2, FZD1, FGFR1, MYC, BRCA2, CRKL, RASGRP4, DCC, LAMB2, EP300, FOS, RELA, WNT10B, COL4A4, ZBTB16, LAMA5, CDKN1B, FADD, IL15RA, GLI3, ARHGEF11, AKT2, CALML5, PRKCG, CDKN2B, ADCY4, CAMK2G, IL3, HHIP, RALGDS, DLL1, BCL2L1, LAMC3, FGF16, FRAT1, BDKRB1, FN1, KEAP1, FGF18, WNT1, E2F1, AGTR1, PPARG, IFNA16, EDNRB
Column: 12864_2021_8126_MOESM3_ESM.xlsx-CollectedGenesFromAllPath-Unnamed_1; 12864_2021_8126_MOESM3_ESM.xlsx-Cancer-Cancer

Genes (120): CPT1C, EEF2, ELAVL1, PPP2R3C, STK11, RAB10, GYS1, PFKFB1, INS, AKT2, CREB5, CREB3L1, CCNA1, CCND1, PPP2CA, CAMKK2, CRTC2, RPS6KB1, RHEB, FOXO3, RAB11B, PFKP, PFKFB3, AKT3, SCD, IGF1, CREB1, SIRT1, PRKAG3, FOXO1, CREB3L3, G6PC3, PIK3CB, CREB3L4, PPP2R2A, LIPE, RAB14, RAB2A, PPP2CB, PPP2R5E, MAP3K7, PDPK1, PPP2R2B, EIF4EBP1, IRS2, IRS4, INSR, PRKAG2, AKT1, IRS1, ADRA1A, TSC1, PPP2R5A, SCD5, PIK3CD, CAB39L, PPP2R5B, CPT1B, PIK3R1, CD36, STRADA, ADIPOR2, ADIPOR1, CFTR, IGF1R, CAB39, MLYCD, EEF2K, PPP2R3A, FASN, STRADB, PRKAG1, PRKAB2, PRKAA1, PRKAB1, PPP2R2C, PIK3R3, ACACA, AKT1S1, HNF4A, PPP2R5D, LEPR, HMGCR, G6PC2, ULK1, TSC2, PFKFB2, CCNA2, PFKM, PPP2R2D, ADIPOQ, RPTOR, PPARGC1A, PRKAA2, PPP2R1B, PCK2, G6PC1, TBC1D1, CREB3L2, PIK3CA, MTOR, PPP2R3B, PFKL, PPARG, PCK1, SREBF1, RPS6KB2, GYS2, RAB8A, LEP, PPP2R5C, CPT1A, FBP2, FBP1, PIK3R2, PPP2R1A, CREB3, PFKFB4, SLC2A4, ACACB
Column: 12864_2021_8126_MOESM3_ESM.xlsx-AMPK-AMPK_signaling_pathway

Genes (130): PIK3CD, MAPK12, PRKAB2, IKBKB, SMAD4, PIK3R1, GADD45G, KRAS, SKP2, STK11, MAPK14, NLK, MAP2K2, MAPK11, MAPK9, PIK3CA, AGAP2, SGK3, CCNB2, STAT3, PDPK1, PRMT1, SGK1, SLC2A4, ATG12, MAP2K1, FOXG1, FOXO4, IGF1, AKT3, SMAD3, RBL2, FASLG, G6PC2, PCK1, PLK4, CCNB3, MAPK3, G6PC3, BNIP3, FBXO25, EGF, ARAF, MAPK8, CDK2, AKT2, IRS2, PLK1, MAPK10, SGK2, CDKN2B, CCND1, GABARAPL1, PRKAB1, GRM1, SOD2, HOMER1, BCL2L11, ATM, IRS4, STK4, IRS1, HRAS, NRAS, FOXO1, PRKAG1, IL10, RAF1, FOXO6, HOMER3, CDKN2D, RAG1, USP7, INS, CCND2, SETD7, GADD45B, TPTEP2-CSNK1E, SIRT1, TGFBR2, C8orf44-SGK3, PIK3R2, PLK2, SOS1, PRKAA1, PIK3CB, PRKAG2, CHUK, CSNK1E, TGFB2, IGF1R, PIK3R3, MAPK13, CAT, BCL6, SOS2, RAG2, S1PR1, CCNB1, PTEN, GRB2, EP300, KLF2, CDKN1A, INSR, CREBBP, PRKAA2, TGFB3, CCNG2, IL7R, PRKAG3, BRAF, FOXO3, FBXO32, PCK2, GABARAPL2, EGFR, AKT1, CDKN1B, GADD45A, PLK3, MAPK1, G6PC1, IL6, GABARAP, TNFSF10, TGFBR1, HOMER2, S1PR4, MDM2
Column: 12864_2021_8126_MOESM3_ESM.xlsx-FOXOsignaling-TGFB1

Genes (72): RAF1, BAX, RB1, PTEN, FGFR1, FGF9, FGF5, POLK, FGF1, MAP2K2, E2F2, FGF19, FGF21, FGF17, CDH1, CDKN2A, MAPK1, MITF, FGF8, CDK4, FGF6, DDB2, PDGFC, CDKN1A, PIK3CD, PDGFD, AKT2, MDM2, KRAS, HRAS, GADD45G, BAD, FGF2, MAP2K1, NRAS, MAPK3, PIK3R2, PIK3CB, PIK3CA, FGF3, FGF18, E2F3, FGF20, FGF7, FGF10, FGF22, CCND1, AKT3, HGF, FGF16, TP53, BRAF, GADD45B, E2F1, PIK3R3, PDGFB, PIK3R1, GADD45A, PDGFRB, IGF1R, PDGFA, FGF23, PDGFRA, FGF4, IGF1, ARAF, EGFR, EGF, AKT1, BAK1, CDK6, MET
Column: 12864_2021_8126_MOESM3_ESM.xlsx-Melanoma-Melanoma

Genes (75): CDK6, MAP2K2, GADD45A, MAP2K1, SOS2, IGF1, TP53, CALML3, CALML5, CALM1, E2F3, CALM3, PDGFB, PIK3R3, NRAS, GADD45G, CCND1, SHC3, AKT1, CALML4, PLCG2, PLCG1, CAMK4, SHC4, CAMK2D, PRKCA, BAX, POLK, GRB2, PDGFRA, E2F1, PDGFA, CAMK2G, CAMK2B, EGFR, SOS1, RAF1, MDM2, SHC1, TGFA, CAMK1D, CAMK2A, PRKCB, PDGFRB, CAMK1G, ARAF, CALM2, CDKN2A, PIK3CA, CAMK1, IGF1R, AKT3, PIK3R2, HRAS, EGF, GADD45B, SHC2, BAK1, PRKCG, KRAS, AKT2, PIK3CB, PIK3R1, DDB2, MAPK3, CDKN1A, PTEN, E2F2, RB1, CALML6, CDK4, BRAF, MTOR, MAPK1, PIK3CD
Column: 12864_2021_8126_MOESM3_ESM.xlsx-Glioma-Glioma

Genes (199): ITGA5, PDGFD, COL4A6, PAK2, PDGFRB, ACTN1, ITGA9, COL4A3, ROCK1, PARVA, MYL12A, ITGA2, PIK3R3, LAMA2, COL6A5, ITGA4, ACTN4, ITGB1, COL6A6, LAMB1, ACTB, PAK4, SHC1, ITGAV, LAMC2, PIK3CD, HRAS, COL9A1, ITGA1, DIAPH1, GRB2, VWF, VEGFC, THBS4, PPP1R12A, PDGFA, FLT4, EGFR, COMP, MYL10, MYL5, BRAF, MYLK3, TNN, SPP1, ITGB5, RAC3, MYL12B, CCND1, VAV1, COL6A1, PRKCG, VCL, LAMB2, COL9A3, ITGA10, RAP1A, ITGA2B, HGF, FLNA, TLN1, ITGB3, COL4A1, IGF1, BAD, VAV3, PDGFRA, PIP5K1C, COL1A1, AKT1, PRKCA, ERBB2, DOCK1, THBS2, RAC1, THBS3, LAMB4, PDGFB, MET, ARHGAP5, SRC, PTK2, CHAD, RHOA, FLNC, BCAR1, FLT1, ELK1, AKT2, COL4A5, ILK, PAK3, LAMA3, PPP1CC, FYN, COL4A4, LAMC1, VAV2, LAMA4, BIRC3, SHC4, MAP2K1, COL4A2, ITGB7, RAPGEF1, PTEN, MYL7, CAV1, COL6A2, BIRC2, TNR, ITGA3, PDPK1, ITGA7, XIAP, RAP1B, ZYX, PPP1CB, PIK3CB, PAK6, MAPK1, IGF1R, KDR, COL9A2, MYLK, ROCK2, VASP, PIK3R2, VEGFB, CRKL, RASGRF1, PDGFC, BCL2, MAPK8, COL6A3, PXN, AKT3, CAPN2, RAC2, ITGB8, IBSP, SOS2, ITGA6, MYLK2, VTN, MYL11, SHC3, LAMC3, LAMB3, MAPK3, EGF, ITGB4, VEGFA, PARVG, MYL2, MYL9, PRKCB, TLN2, VEGFD, CAV3, PPP1CA, RAF1, THBS1, ACTG1, ITGA8, COL2A1, PAK1, PPP1R12B, LAMA5, PIK3R1, ITGA11, ITGB6, PPP1R12C, CCND3, TNC, CTNNB1, MAPK10, LAMA1, PIK3CA, JUN, CCND2, RELN, SHC2, GSK3B, MYLK4, PAK5, FLNB, SOS1, FN1, CRK, CAV2, PARVB, COL1A2, ARHGAP35, BUB1B-PAK6, PGF, MAPK9, CDC42, TNXB
Column: 12864_2021_8126_MOESM3_ESM.xlsx-Focal_adhesion-Focal_adhesion

Genes (72): APAF1, SIVA1, CCND1, CCNG2, PPM1D, ZMAT3, GADD45A, MDM2, CASP9, ATM, CDK1, CCNB2, TP73, CDK2, ADGRB1, SFN, FAS, CCNB1, GADD45G, SESN1, SIAH1, CDKN1A, DDB2, TP53, BCL2, CCNG1, TSC2, SHISA5, BAX, CASP3, COP1, GADD45B, CCND3, TP53I3, CASP8, CHEK2, SESN2, MDM4, BBC3, CCNE2, CD82, PMAIP1, PERP, CDKN2A, EI24, RCHY1, SERPINE1, CDK4, STEAP3, TNFRSF10B, THBS1, IGF1, SESN3, IGFBP3, CCNE1, TP53AIP1, PIDD1, RRM2, BID, CHEK1, ATR, BCL2L1, RRM2B, GORAB, CYCS, RPRM, CCND2, PTEN, CDK6, GTSE1, SERPINB5, AIFM2
Column: 12864_2021_8126_MOESM3_ESM.xlsx-p53signaling-p53signaling

Genes (92): FHIT, TRAF6, BAK1, BIRC7, CDK6, COL4A3, RXRA, LAMB2, CDKN1B, CKS1B, E2F2, FN1, ITGA3, CYCS, PIK3R2, BAX, TRAF2, TRAF1, TP53, DDB2, IKBKB, CHUK, PIK3CB, SKP2, LAMA1, GADD45B, PTK2, LAMB4, BCL2L1, GADD45A, PIK3R1, NOS2, RXRG, IKBKG, ITGA6, LAMA5, RARB, COL4A4, POLK, CCNE2, MAX, E2F1, LAMA2, COL4A1, XIAP, RELA, COL4A5, AKT2, LAMC1, AKT3, CCNE1, LAMB3, BCL2, AKT1, ITGA2, TRAF3, LAMB1, PTEN, BIRC2, ITGA2B, CASP9, PIK3CD, TRAF4, CDKN2B, ZBTB17, CASP3, MYC, RXRB, CDK2, GADD45G, CKS2, TRAF5, BIRC3, ITGB1, LAMC2, LAMC3, RB1, APAF1, PIK3R3, NFKBIA, CDKN1A, LAMA3, NFKB1, PTGS2, E2F3, ITGAV, CCND1, CDK4, COL4A2, LAMA4, PIK3CA, COL4A6
Column: 12864_2021_8126_MOESM3_ESM.xlsx-small_cell_lungCancer-small_cell_lungCancer

Genes (102): LAMC2, PTK2, IL1R1, COL4A3, PIK3CD, PLCB4, IFNG, CXCL8, C8G, PRKACB, PIK3R3, IL1R2, IL12B, LAMA1, TLR2, COL4A1, PIK3CB, FN1, LAMC3, PLCB2, LAMA3, RELA, TGFB2, NFKB1, CD1C, TGFB3, HSPB1, CD1A, PRKCA, C8A, COL4A2, SERPINB6, GNAL, CD1D, SERPINB4, PLCB1, IL1B, RAB7A, CXCL1, GNA11, VCL, GNA15, GNA14, IGH, PIK3R2, RAB5C, COL3A1, CD1E, IL12A, LAMB2, SERPINB10, PLCB3, PIK3CA, IL6, MUC2, LAMA5, PRKCB, RAB7B, TLR4, C9, CTSG, SERPINB13, COL4A4, COL1A1, COL4A5, ITGAM, ACTN1, TGFB1, LAMB3, ARG1, SERPINB9, CD1B, CXCL2, CSF2, ACTN4, LAMB4, RAB5B, CD14, PIK3R1, RAB5A, COL4A6, PRKACG, GNAQ, PRDX1, NOS2, CXCL3, LAMC1, LAMA2, PRKACA, LAMA4, ARG2, ITGB2, TNF, C8B, SERPINB3, COL1A2, CASP3, PRKCG, LAMB1, GNAS, ADCY1, IL10
Column: 12864_2021_8126_MOESM3_ESM.xlsx-Amoebiasis-Amoebiasis

Genes (100): AKT1, MAPK3, TGFB3, IL1B, MAPK1, HRAS, COL3A1, KRAS, PIK3R1, VCAM1, PRKCA, PLCB2, TGFB1, ICAM1, PLCD3, RELA, CDC42, CCND1, AKT3, AGTR1, DIAPH1, PLCE1, MAPK12, AKT2, EGR1, STAT1, TGFBR1, PIK3CD, AGER, NOX1, NFKB1, BAX, TGFBR2, PRKCE, AGT, PLCG2, CYBB, PRKCB, NOX4, TGFB2, RAC1, MAPK8, VEGFC, PIK3R2, SMAD4, MAPK13, CCL2, PIK3CA, COL4A1, PIK3CB, COL4A5, COL4A3, CASP3, SERPINE1, COL4A6, STAT5B, COL4A4, PLCD4, NOS3, MAPK9, PLCB4, STAT5A, F3, PLCB1, COL4A2, VEGFD, FN1, NRAS, PRKCD, MAPK10, PLCD1, MAPK11, PLCG1, CDK4, CDKN1B, MMP2, EDN1, COL1A1, PLCB3, PIK3R3, BCL2, SMAD3, VEGFB, IL6, IL1A, SMAD2, NFATC1, STAT3, VEGFA, FOXO1, MAPK14, COL1A2, JAK2, SELE, TNF, CXCL8, PRKCZ, THBD, JUN, PIM1
Column: 12864_2021_8126_MOESM3_ESM.xlsx-AGE-RAGEdiabeticcompl-AGE-RAGE_signaling_pathway_in_diabetic_complications

Paper: PMC8665548 (part 2 of 6)
